Source: Rummagene, which extracts columns of genes from supplementary tables. Genes are given as human symbols even where the study used another organism, and not in the table's order.

Genes (13): MAPK8, HSPA1A, CYBB, RIPK1, PDHX, RIPK3, TAB3, TAB2, IL1B, MLKL, HK2, SDHB, A4GALT
Column: OMCL2019-8061823.nxml--Gene
Caption: Co. Ltd., Beijing. The primers for the detection of target mRNA are shown in **Table 1**  mRNAs primer sequencesRIPK1RIPK3MLKLCaspase-8JNKERKp38TAK1TAB2TAB3TNF-αIL-1βNF-κBHSP70HSP90NOX2PKHK2SDHBPDHXavUCPβ-Actin

Paper: PMC6701317
